Paper: PMC5080794
Source: Rummagene, which extracts columns of genes from supplementary tables. Genes are given as human symbols even where the study used another organism, and not in the table's order.

Column: 12864_2016_3166_MOESM1_ESM.xls-Table_S1_Panel_description-Table_S1_Panel_description_and_references
Genes (58): ABCA10 ACVR2A AGO4 AKAP13 APC ARHGAP5 ARHGEF28 ARID1A BCOR BNC2 CD274 CDH1 CNGA4 CTNNA1 CTNNA2 CTNNB1 DLC1 DNAH7 EGFR ELF3 ERBB2 ERBB3 EYA4 FAT4 FGFR1 FGFR2 GLI3 JAK2 KIF2B KMT2A KMT2C KRAS LDOC1 MACF1 MET MUC6 NRAS PCDH9 PDCD1LG2 PIK3CA PIK3R1 PKHD1 PLB1 PTEN PTPRC RASA1 RHOA RNF43 SMAD2 SMAD4 SOHLH2 SYNE1 TENT5D TGFBR2 TMPRSS2 TP53 VEGFA ZIC4
